Paper: PMC12184404
Gene lists read by software from the paper's tables and supplementary files (Rummagene). Names were converted to human gene symbols, whatever the organism studied; row order is not kept.

Column: jitc-13-6-s004.pdf-0-T_cells
Genes (24): TNFRSF4, CD27, BTLA, CD8A, IL2RA, CTLA4, TNFRSF9, GZMB, LAMP1, IFNG, HLA-DRA, CD69, GZMA, CCR7, PRF1, CD47, LAG3, CD40LG, GNLY, CD3E, TNFRSF18, ICOS, CD8B, EOMES

Column: jitc-13-6-s004.pdf-0-Unnamed_0
Genes (29): IFITM2, CD63, CCL5, HLA-DPA1, PRF1, GNLY, CD8B, HAVCR2, CCL4L2, HLA-DRA, CST7, HLA-DPB1, PTMS, APOBEC3G, NKG7, KLRD1, CCL3, CTSW, GZMH, LAG3, CD8A, CCL4, GZMA, SH3BGRL3, HLA-DRB1, VCAM1, GZMB, HCST, HLA-DQA1

Column: jitc-13-6-s004.pdf-0-Unnamed_1
Genes (39): AKT1, CCNA2, BACH1, CCND3, CDK1, CAMK2A, ACVR1, APEX1, AIF1, ATM, APC, ATP2B4, CALM3, BLM, BAX, ZFP36L1, ANXA1, BCL2, CDC6, ACVR1B, BUB1, CCNH, BCAT1, APP, CCND2, CDC20, CDC25A, BUB1B, BRCA1, CCNG2, ZFP36L2, CASP2, CCNF, CCND1, CALM1, BID, CCNE1, CCNG1, CCNB1

Column: jitc-13-6-s004.pdf-0-Unnamed_2
Genes (39): JUND, KLRG1, NR4A2, HOPX, EOMES, FGFBP2, FCGR3A, RUNX3, NKG7, STAT5A, STAT2, JUN, ID2, ID3, ZEB2, FOS, PBX3, KLRF1, IRF4, CD44, PRDM1, FASLG, TBX21, BATF, KLRD1, CD69, STAT6, JUNB, FOSB, NR4A3, STAT4, KLRB1, KLRK1, NR4A1, STAT1, ZNF683, CD38, CD300A, CX3CR1

Column: jitc-13-6-s004.pdf-0-Unnamed_3
Genes (29): PRF1, HAVCR2, LAG3, ITM2A, TIGIT, RAC2, PGAM1, CD82, GAPDH, ARPC1B, RBPJ, CXCR6, CCL3, PTMS, ACTB, CXCL13, CD2, RAB27A, ALOX5AP, TOX, PDCD1, LSP1, COTL1, FKBP1A, RHOA, SIRPG, RGS1, GZMB, GZMA

Column: jitc-13-6-s004.pdf-0-Unnamed_4
Genes (18): ENTPD1, LAYN, TNFRSF4, BTLA, TGFB1, ICOS, IKZF2, LAG3, TIGIT, TNFRSF9, FOXP3, TNFRSF18, CD70, LGALS1, IL2RA, CTLA4, NT5E, IL10

Column: jitc-13-6-s004.pdf-1-CDC25B
Genes (42): PLK3, CENPE, DHFR, CSNK1D, CDK4, CSNK1E, CDC25C, ARID3A, DCTN1, CDK7, CDKN2C, RCC1, CDKN2B, DDB1, CDK5, E2F1, CENPF, E2F4, CDC27, CHEK1, CDK3, DDX3X, CDKN2D, DNM2, CKS2, GADD45A, E2F3, DLG1, CETN2, DYNC1H1, DYNC1I2, CDC34, CDKN1B, CDKN2A, CDK2, FOXN3, CDKN3, CYP1A1, CKS1B, DUSP1, CDK6, CDKN1A

Column: jitc-13-6-s004.pdf-2-E2F6
Genes (42): MECP2, GML, ERCC3, MCM2, MAX, PRMT1, PRMT2, HUS1, FHL1, MDM2, EIF4EBP1, ENSA, KCNA5, GLI1, EGFR, ESRRB, HYAL1, MCM3, MAD2L1, EPS8, FGF10, EIF4E, MAP3K11, ERCC2, EP300, HSP90AA1, FOXM1, HMMR, IK, MCM4, EIF4G1, EZH2, MCM7, SFN, MDM4, INHBA, GFI1, MCM5, HSPA2, ID2, GSPT1, MCM6

Column: jitc-13-6-s004.pdf-3-FOXO4
Genes (42): NBN, NPAT, ORC1, ABCB1, NASP, MUC1, POLE2, PPP1R12A, PLK1, PCM1, POLA1, PKD1, POLE, OVOL1, MOS, CDK18, PCNA, ORC2, MYC, PCNT, CNOT3, NPM1, MRE11, PAFAH1B1, CDK16, MN1, MNAT1, PLAGL1, CDK17, PKD2, ORC4, ORC5, PML, CDK14, ODF2, NEUROG1, PLRG1, NEK2, CNOT4, PPP1R12B, CNOT2, PBX1

Column: jitc-13-6-s004.pdf-4-PPAT
Genes (42): PSMC1, PSMA6, PSMD9, PSMA2, PSMD1, PRIM2, PRKACA, PSMB6, PSMC2, PSMB4, PSMB2, PSMB7, PSMB10, PSMC3, PSMD8, PSMB1, PSMA5, PRIM1, PSMC5, PSMB3, PPP1CB, PSMB9, PSMA4, PSMD4, PSMC4, PSMA3, PPP2R2A, PSMB8, PPP3CA, PPP2R1A, PSMD7, PSMD5, PRKAR2B, PPP6C, PSMC6, PSMD2, PSMD3, PRKDC, PSMB5, PSMA7, PSMA1, PKIA

Column: jitc-13-6-s004.pdf-5-PSMD10
Genes (42): PSME2, SKP1, TAF1, RPL24, RBL2, RPS6KB1, PSMD11, SIX3, ADAM17, RB1, TFAP4, PTPN6, AURKA, PSME1, PTPRC, RAD51B, CCL2, RAD51C, SKP2, TAF10, PTEN, RDX, TERT, RAD21, SPAST, TFDP2, RPA2, TAF2, RRM2, SMARCD3, RPL26, PSMD12, RPA1, RFPL1, RBL1, RAD17, UPF1, TFDP1, RPS6, PSMD13, SOX4, RPA3

Column: jitc-13-6-s004.pdf-6-TP53
Genes (42): PPM1D, GFI1B, CDC7, CUL4A, UBE2E1, CUL2, CUL5, TUBA1A, TYMS, CDC14B, CUL3, OFD1, XPC, TPR, MAD1L1, TTK, KLF11, PLPP2, CDC14A, CUL1, BTG2, WNT10B, DYRK3, YWHAG, XRCC3, YWHAE, SSNA1, CUL4B, UBE2D1, PIAS1, HMGA2, UBE2L3, TPD52L1, TUBA4A, ALMS1, UBE2E2, ZNF16, WEE1, TUBG1, CDC45, ZNF207, CDK10

Column: jitc-13-6-s004.pdf-7-DYNLL1
Genes (42): TAOK2, CEP57, PSMF1, VPS4B, KLF4, CEP135, SFI1, BTRC, MELK, PSMD6, BRSK2, LATS1, CCNB2, PHOX2B, CNOT8, RAB11A, ZPR1, PKMYT1, TRIP13, ZW10, CCNE2, CNOT9, TIMELESS, DLGAP5, CTDP1, BUB3, BABAM2, ADAMTS1, ESPL1, AURKB, CCP110, CDC23, KIF14, TM4SF5, MAD2L1BP, CDC16, MACROH2A1, CKAP5, CCNA1, CRADD, NAE1, KNTC1

Column: jitc-13-6-s004.pdf-8-RBX1
Genes (42): CHEK2, CEP43, USH1C, PIM2, DCTN3, NES, ZWINT, ACTR1A, CARM1, MAD2L2, AKAP8, FAM107A, LZTS1, UBD, PSME3, CCNO, TACC3, GPNMB, AKAP9, ARPP19, CCNI, SDCCAG8, TOPBP1, CEP250, OPTN, PSMD14, TUBB4B, CDK2AP2, NPM2, DBF4, NEK6, ANAPC10, TUBB4A, PLK2, CTDSP2, PLK4, DCTN2, CNTRL, NDC80, UBE2C, CTDSPL, KHDRBS1

Column: jitc-13-6-s004.pdf-9-PHB2
Genes (41): CEP164, SIRT2, KLHL18, FBXW11, SYF2, ZNF324, ATF5, NINL, CNOT10, ORC3, FBXL6, ANAPC15, PSME4, PAXIP1, CLASP1, MAPRE1, HINFP, CNOT1, TPX2, ORC6, ZNF385A, KANK2, SIN3A, ANKRD17, CEP131, POLA2, FBXO5, HAUS5, PHLDA1, SMC5, BRD4, PHF8, APPL1, PLCB1, CLASP2, FBXL7, CEP152, LATS2, FBXO7, FBXL3, MYO16

Column: jitc-13-6-s004.pdf-10-AKAP8L
Genes (42): RPS27L, INO80, TRIAP1, RGCC, BABAM1, MTBP, VPS4A, ANLN, FZR1, RPA4, CNOT7, ANAPC7, GMNN, UBE2S, DYNC1LI1, DONSON, ANAPC11, MRNIP, CCNJ, PAF1, TFDP3, KCNH5, POLE3, BRD7, TMOD3, ANAPC4, DACT1, ANAPC2, UIMC1, LCMT1, PPME1, SIRT7, CRLF3, TAOK3, DTL, CRNN, HAUS6, GPR132, GTSE1, CHMP2A, ANAPC5, NOP53

Column: jitc-13-6-s004.pdf-11-NDE1
Genes (42): USP29, CNOT6, MEPCE, PSMG2, CPAP, RPTOR, RCC2, TEX14, PCBP4, POLE4, TAOK1, FBXL8, RIOK2, USP37, USP47, FBXL12, PIDD1, HECW2, HAUS2, CEP192, TRIM39, TCIM, GJC2, MTA3, CNOT11, CDK5RAP2, PCID2, CHFR, TIPIN, MCM10, AVEN, KMT2E, CEP72, PPP2R2D, APPL2, SUSD2, SPDL1, RFWD3, HAUS4, PINX1, HAUS7, FBXW7

Column: jitc-13-6-s004.pdf-12-SENP2
Genes (42): FBXL15, BORA, INTS3, JADE1, KDM8, CCNJL, CLSPN, CDC73, FBXO31, ATAD5, CTC1, MCM8, DBF4B, BRCC3, E2F8, CDK5RAP3, ANAPC1, CEP63, ABRAXAS1, CEP78, CDK15, HAUS3, CEP76, ZNF655, TMEM14B, FBXL17, USP44, NABP1, NEK11, RINT1, NABP2, DDRGK1, PPP1R9B, MIIP, CEP290, CCNP, BRSK1, PAGR1, CDT1, SACK1D, CEP70, USP26

Column: jitc-13-6-s004.pdf-13-KLHL22
Genes (42): FBXL22, PLK5, IQGAP3, LSM10, PABIR1, CEP41, CDCA5, NEK10, TPRA1, CNOT6L, CHMP4C, PSMB11, E2F7, STXBP4, CDC26, NEDD1, CNOT12, ZFYVE19, STOX1, DCUN1D3, CACUL1, CHMP7, TRIM71, HAUS1, AJUBA, SPDYA, MAPK15, ZNF830, HUS1B, LSM11, CHMP4B, MASTL, HAUS8, NACC2, SLFN11, CCNB3, ANAPC16, CCNY, TUBB, TICRR, CDC14C, PSMA8

Column: jitc-13-6-s004.pdf-15-M1
Genes (16): CCR7, IL1A, FCGR1A, CCL5, IL1B, CXCL9, IDO1, KYNU, CD80, IRF1, CXCL11, IRF5, TNF, IL6, CD86, CD40

Column: jitc-13-6-s004.pdf-15-M2
Genes (42): CTSB, ARG2, CCL18, CTSA, TNFSF12, ARG1, MRC1, PDCD1LG2, TGFB1, CCL13, LYVE1, MMP9, VEGFB, CCL24, TGFB2, IL10, VEGFA, CLEC7A, FCER2, CTSC, IL1RN, VEGFC, MMP19, MARCO, IL4R, CTSD, CD274, CD200R1, FASLG, CSF1R, CCL17, WNT7B, TGFB3, CCL22, CCL20, MMP14, CCL4, CD163, FCGR2A, IL1R2, EGF, VEGFD

Column: jitc-13-6-s004.pdf-15-MDSC
Genes (29): IL10, FLT3LG, SELL, SOCS1, RORC, NOS2, IL1B, IL6, ICAM1, CSF3R, PTGS2, S100A8, CSF2, MNDA, LYZ, VEGFA, NCF1, CD274, S100A9, SOCS3, CEBPB, CYBB, NCF2, CD63, NCF4, ARG1, TGFB1, CSF1, OLR1

Column: jitc-13-6-s004.pdf-15-Macrophages_and_monocytes
Genes (42): APOBR, ETV6, CST7, RNF24, TREM1, CCR2, HDGFL3, APOBEC3A, LRP8, S100A12, CST6, TRAF1, PNP, CLEC5A, PDLIM7, FLNA, EREG, DSE, PLAC8, DUSP6, ALCAM, PPBP, LAMP3, CFP, VCAN, TES, ARAP3, OLR1, BTG2, CCR7, IER5, MARCKSL1, VDR, NRGN, ORMDL2, FCN1, PLP2, SLC7A11, FRY, STK17B, CD101, FYN

Column: jitc-13-6-s004.pdf-16-TNFSF8
Genes (10): MSR1, PTPRC, IRF4, CD14, HLA-DRA, FN1, VTCN1, CD68, LY75, CD276

Column: jitc-13-6-s004.pdf-16-SNORA64
Genes (42): CCR5, HMGCR, FUBP1, HOMER2, GNG11, MSC, H2BC21, DUSP1, DUSP2, NETO2, DNAJB5, MICALL2, DUSP5, CGGBP1, PPM1F, NR4A3, ADGRE2, KCNN4, PF4, IDO1, IL3RA, SLC16A6, S100A10, OLFM1, S100P, RBM14, S100A6, CRIP1, UCK2, NAB1, PTPRE, FHOD1, ORAI2, DDX21, EMP3, QPCT, AQP9, RASAL1, DGKA, TCIRG1, S100A8, CYTIP

Column: jitc-13-6-s004.pdf-17-CAPN2
Genes (41): RNF41, DIAPH1, OSBPL1A, CD58, PIK3IP1, TSPAN4, CPM, C1QA, FOLR2, TMEM135, LGALS3BP, H2BC12, HMGN4, GNPDA1, APOE, SCARB1, REL, SPP1, APOC1, CD59, PER3, LST1, HMGCS1, EPAS1, CXCL12, SLC39A8, KCNMA1, SELENOP, ACVR2A, IGF1, HEXA, PLTP, SDC3, IRAK3, ABCA1, AKR1B1, PITPNM1, BMAL1, CTSD, LILRB5, ALDH1A1

Column: jitc-13-6-s004.pdf-18-SUCLG2
Genes (42): ITGB5, FXYD6, VAT1, MS4A6A, IGFBP4, MRC1, ATP8A1, ABCC5, ABCG1, RNASET2, DGLUCY, ITSN1, EPHX1, HGF, RAD51AP1, PLD3, CD28, GM2A, BDH2, CRTAP, DNASE2, ACY1, TNFRSF21, NUPR1, ACP5, SLC67A1, TCN2, MAF, SCPEP1, FRMD4B, CTSA, IDH1, GYPC, F13A1, MFHAS1, PRKACB, TLR7, GATM, WLS, ATP6V0E2, SIGLEC1, BLNK

Column: jitc-13-6-s004.pdf-19-Unnamed_0
Genes (12): GCK, HK2, CACNA1A, CACNA1G, ABCC8, ADIPOQ, CACNA1B, CACNA1C, CACNA1E, CACNA1D, HK1, HK3

Column: jitc-13-6-s004.pdf-19-Unnamed_1
Genes (13): ALMS1, AKT2, AIP, AHR, AMACR, HP, ARL2BP, AR, ARHGEF18, AGBL5, AHI1, ABCC8, ABCA4

Column: jitc-13-6-s004.pdf-19-SLCO2B1
Genes (28): TIMP2, NDRG3, TRIM32, RHOBTB1, PLD1, SDS, GDF15, DISC1, HEXB, MGST2, CTSF, LYSET, MSR1, CACNA2D3, STARD13, PDK3, HTR2B, WWP1, BLVRB, AP1B1, VWA5A, SLC38A6, DBP, CD209, HS3ST2, DENND2D, DYRK4, IRF8

Column: jitc-13-6-s004.pdf-20-INS
Genes (33): PIK3CD, PIK3R1, PRKCE, PIK3R2, PKM, PRKCZ, MTOR, PIK3CA, PRKCD, INSR, PIK3CB, IRS2, MAPK3, PDX1, PIK3R3, KCNJ11, MAPK9, MAFA, PIK3CG, PIK3R5, SLC2A2, SLC2A4, SOCS1, PKLR, SOCS2, MAPK10, IRS1, TNF, SOCS3, SOCS4, MAPK1, MAPK8, IRS4

Column: jitc-13-6-s004.pdf-20-ARL6
Genes (41): BAZ1B, BBS7, CRB1, BEST1, CARS1, BBS2, BBS9, CDHR1, CLRN1, CTNNB1, BLM, CYP19A1, BBS4, BSCL2, CNBP, CTRC, BRAF, DHDDS, CEP19, BBS5, CNGB1, CEP290, BCL7B, BUD23, CLCNKB, CERKL, BMP6, CELA2A, BBS10, CAT, BBIP1, CNGA1, CFAP418, CA4, CC2D2A, CRX, CPE, BBS1, BBS12, ATM, CLIP2

Column: jitc-13-6-s004.pdf-21-DMXL2
Genes (41): GTF2IRD2, IMPG2, HMGA1, IMPG1, KCNJ11, FKBP6, IDH3A, HNF1A, FAM161A, ELN, IFT140, HNF4A, DNMT1, GTF2I, IGF2BP2, GCGR, GTF2IRD1, HNF1B, IFT27, DYRK1B, GUCA1B, IDH3B, INSR, HERC2, HGSNAT, GPD2, IFT88, IFT74, IRS2, DNAJC30, IMPDH1, EIF4H, GCK, FSCN2, IL6, IRS1, EYS, ENPP1, GLRX5, IFT172, FBN1

Column: jitc-13-6-s004.pdf-22-KIZ
Genes (34): MT-ND4, MT-ND5, KLF11, LRAT, MAPK8IP1, LIMK1, MTNR1B, MT-ND1, MT-CO1, MKRN3, METTL27, LRP6, MKKS, NEK2, MAFA, MT-ND6, LMF1, KLHL7, MANF, MAGEL2, MT-CO2, MAK, LMNA, MLXIPL, MEN1, LIPC, MC4R, NCF1, MT-CO3, MOG, LIG4, MERTK, MKS1, LZTFL1

Column: jitc-13-6-s004.pdf-23-NPAP1
Genes (39): RHO, POLA1, PRPF6, RP1L1, POLR3A, RBP3, PEX10, RETN, RLBP1, PRPF4, RDH12, RP1, PRCD, PDE6B, PDE6A, PRPF8, POMGNT1, REEP6, NPHP1, PPARG, NRL, ROM1, OFD1, RFC2, PRPF3, PAX4, PLCD1, PDE6G, PCNT, PPP1R3A, PDX1, PRPH2, PCARE, PROM1, PRPF31, NR2E3, RGR, PNPLA6, PTPN1

Column: jitc-13-6-s004.pdf-24-RP9
Genes (35): TULP1, WRN, WDPCP, SNRNP200, USH2A, SIM1, RPE65, VPS37D, TTC8, XRCC4, STX1A, TBL2, THRB, TCF7L2, SLC2A2, RPGR, SPATA7, ZNF408, TMEM270, SLC30A8, TOPORS, ZNF513, SLC7A14, SCAPER, SCLT1, TUB, SPINK1, WFS1, SEMA4A, SIN3A, SDCCAG8, SAG, SLC12A3, TRIM32, STUB1
